Paper: PMC10760643
Gene lists read by software from the paper's tables and supplementary files (Rummagene). Names were converted to human gene symbols, whatever the organism studied; row order is not kept.

Column: Suppl_Table_S1.xlsx-All_Data-Gene_name
Genes (820): ABCD3 ABCF1 ABCF2 ACACA ACACB ACIN1 ACTL6A ACTN4 ACTR2 ACTR3 ACTR5 ACTR8 ADNP AGAP1 AGAP3 AHCTF1 AHNAK AHSA1 AKAP17A AKAP8L ANKRD11 ANKRD12 ANKRD17 ANXA1 AP2A1 AP2B1 AP2M1 AP2S1 AP3D1 AP3M1 AP3S1 AQR ARCN1 ARF4 ARF5 ARG1 ARGLU1 ARHGAP10 ARHGEF2 ARID1A ARID2 ARL1 ARL6IP4 ARPC1B ARPC2 ARPC3 ARPC5L ARRB1 ARRB2 ASH1L ASH2L ASPH ATAD5 ATP2A2 ATP5F1A ATP5F1C ATXN2L ATXN7L1 ATXN7L3 BAG2 BAIAP2 BANF1 BAZ1A BAZ1B BBX BCAS2 BCCIP BCL7A BCL7C BCLAF1 BICRA BICRAL BMP2K BMS1 BPTF BRD7 BRD9 BRIX1 BRPF1 BTBD2 BUB3 BUD13 C11orf98 C19orf53 C1QBP C1orf226 C1orf35 CAAP1 CACTIN CAD CAPZA1 CAPZB CASP14 CBX1 CBX3 CBX5 CBX6 CCAR2 CCDC12 CCDC137 CCDC47 CCDC59 CCNL1 CCNT1 CCT4 CCT8 CDC40 CDC42BPA CDC5L CDC73 CDCA2 CDK12 CDK9 CDKN2AIP CEBPZ CETN2 CETN3 CFAP20 CFL1 CHAF1A CHAF1B CHAMP1 CHD1L CHD2 CHD3 CHD4 CHD6 CHD7 CHERP CIRSR CKAP4 CLINT1 CLIP2 CLK1 CLK2 CMTR1 CNIH4 COIL COPE CORO1C CPNE3 CPSF1 CPSF2 CPSF4 CPSF6 CRNKL1 CSNK2A2 CTR9 CUL3 CWC25 CXXC1 CYBA DAP3 DARS1 DAXX DBT DCD DDX10 DDX17 DDX18 DDX20 DDX21 DDX23 DDX24 DDX27 DDX31 DDX41 DDX42 DDX46 DDX5 DDX50 DDX52 DDX54 DDX55 DDX56 DEK DHCR24 DHX15 DHX30 DHX35 DHX37 DHX38 DHX8 DHX9 DIDO1 DKC1 DNAJA1 DNAJA2 DNAJB6 DNMT1 DNTTIP1 DPF2 DPY30 DRG1 DSC1 DSG1 DSP DYNC2I1 EBNA1BP2 EEF1A2 EEF1G EEF2 EEFSEC EFTUD2 EIF2AK2 EIF2B4 EIF2S1 EIF2S2 EIF3D EIF4A3 EIF5B EIF6 ELAVL1 ELOA ELOC EPB41L1 EPB41L5 EPRS1 ERH ESCO2 ESYT2 FAM111A FAM76B FASN FAU FBL FBLL1 FBXO11 FBXO28 FGFRL1 FIP1L1 FLII FRG1 FTSJ3 FXR1 GAR1 GATAD2A GATAD2B GEMIN2 GEMIN4 GKAP1 GLYR1 GNL2 GNL3 GPALPP1 GPATCH1 GPATCH4 GPATCH8 GPC1 GRWD1 GSN GTF2E2 GTF2F1 GTPBP4 H1-0 H1-10 H1-4 H1-6 H3-7 H4C1 HACD3 HBS1L HCFC1 HDAC1 HDAC2 HELLS HEPHL1 HEXIM1 HIRA HMGA1 HMGA2 HMGXB4 HNRNPA3 HNRNPF HNRNPK HNRNPL HNRNPM HNRNPU HP1BP3 HPSE HSP90AA1 HSP90AB1 HSPA5 HSPA8 HSPA9 HSPH1 IARS1 ILF2 ILF3 ING1 INO80 INO80C INO80D INO80E JPH1 JUNB KARS1 KAT6A KDM5A KEAP1 KHDRBS1 KHSRP KIF3A KIF3B KMT2A KNOP1 KPNA2 KPNA3 KRI1 KRR1 KRT18 KTN1 LACTB LARP1 LARP7 LBR LLPH LMNA LRRC47 LRRC59 LRRFIP1 LTV1 LUC7L2 LUC7L3 LYAR LYPLA2 MACROH2A1 MACROH2A2 MAGEB2 MAGT1 MAN1A1 MAP1A MAP2K3 MAP4 MAP4K4 MBD3 MCCC1 MCCC2 MCM4 MCM5 MCRS1 MCTS1 MDK MEAF6 MECP2 MED1 MED10 MED14 MED17 MED19 MED23 MED4 MED8 MED9 MEPCE METAP2 MIDEAS MKI67 MORF4L1 MORF4L2 MPHOSPH8 MPRIP MRGBP MRPS11 MRPS18B MRPS22 MRPS23 MRPS24 MRPS28 MRPS35 MRPS5 MRPS7 MRPS9 MSL1 MTA1 MTA2 MTDH MTREX MYBBP1A MYCBP2 MYH10 MYH14 MYH9 MYL12A MYL12B MYL6 MYL6B MYL9 MYO18A MYO1B MYO1C MYO1D MYO5A MYO5B MYO6 NAA40 NACA NAT10 NCBP1 NECAP1 NELFE NEMF NF2 NFIC NFRKB NGDN NHP2 NIFK NKAP NKAPD1 NKTR NOC3L NOL10 NOL12 NOL6 NOM1 NONO NOP10 NOP16 NOP2 NOP53 NOP56 NOP58 NOS1AP NOSIP NPM1 NRDE2 NSA2 NSD2 NSD3 NUCLEOLIN NUDT21 NUFIP1 NUMA1 OCRL PABPC4 PAF1 PAK1IP1 PARP1 PARP2 PBRM1 PC PCBP1 PCCA PCCB PGAM5 PHB2 PHF10 PHF2 PHF3 PHF6 PINX1 PIP4K2A PIP4K2B PIP4K2C PKM PLEC PLRG1 PNN POLR1A POLR1B POLR1C POLR1E POLR1F POLR1G POLR2E POLR2H POLR2L POP1 PPIA PPIG PPIH PPIL1 PPP1CA PPP1CB PPP1CC PPP1R10 PRDM10 PRDX1 PRDX2 PRDX4 PRDX6 PRKDC PRMT1 PRMT5 PRP4K PRPF19 PRPF3 PRPF38B PRPF4 PRPF40A PRPF6 PRPF8 PRR11 PTBP1 PTCD3 PTRH1 PUF60 PUM3 PYGB RAB10 RAB11FIP1 RAB35 RABL6 RACK1 RAD23B RAI14 RALBP1 RAN RBBP4 RBBP6 RBBP7 RBM14 RBM17 RBM25 RBM34 RBM39 RBM8A RBMX2 RBPJ RCC2 RCL1 REPS1 REXO4 RFC1 RIOK1 RIOX2 RNF2 RNPS1 RP9 RPA1 RPA2 RPA3 RPF2 RPL10 RPL10A RPL11 RPL12 RPL13 RPL14 RPL15 RPL18 RPL18A RPL19 RPL21 RPL22 RPL23 RPL23A RPL24 RPL26 RPL27 RPL27A RPL28 RPL29 RPL3 RPL31 RPL32 RPL34 RPL35 RPL35A RPL36 RPL36AL RPL38 RPL4 RPL5 RPL6 RPL7 RPL7A RPL8 RPL9 RPLP2 RPN1 RPP30 RPRD1B RPRD2 RPS10 RPS11 RPS14 RPS15A RPS16 RPS18 RPS19BP1 RPS2 RPS20 RPS23 RPS24 RPS25 RPS27 RPS27L RPS3 RPS3A RPS6 RPS7 RPS8 RPS9 RRBP1 RRP1 RRP12 RRP15 RRP1B RRP7A RRS1 RSBN1 RSBN1L RSL24D1 RSRC1 RUVBL1 RUVBL2 S100A6 S100A8 S100A9 SAP18 SAP30BP SART1 SART3 SCAF1 SDAD1 SDC1 SDC4 SEC62 SERBP1 SERPINH1 SF3A1 SF3A3 SF3B1 SF3B2 SF3B3 SF3B4 SF3B5 SF3B6 SFI1 SFN SFPQ SFSWAP SGF29 SGO2 SIN3A SINHCAF SKP1 SLC16A1 SLC16A3 SLC1A5 SLC2A1 SLX4 SMARCA2 SMARCA4 SMARCA5 SMARCB1 SMARCC1 SMARCC2 SMARCD1 SMARCD2 SMARCD3 SMARCE1 SMNDC1 SND1 SNRNP200 SNRPA1 SNRPD1 SNRPD2 SNRPD3 SNRPE SNRPF SNU13 SNW1 SNX18 SNX9 SON SPATS2L SPOUT1 SPTAN1 SPTBN1 SRBD1 SREK1 SREK1IP1 SRP14 SRP72 SRPK1 SRPK2 SRRM1 SRRM2 SRSF1 SRSF10 SRSF11 SRSF2 SRSF3 SRSF4 SRSF6 SRSF7 SRSF8 SRSF9 SSBP1 SSRP1 STEEP1 STT3A STT3B SUB1 SUGP2 SUPT16H SUPT20H SUPT3H SUPT7L SURF6 SYMPK SYNCRIP TADA1 TADA2B TADA3 TAF10 TAF12 TAF2 TAF3 TAF4 TAF5 TAF5L TAF6 TAF6L TAF9 TAF9B TAOK1 TAOK2 TAOK3 TBL2 TCERG1 TCF25 TCOF1 TCP1 TECR TFPT THOC1 THOC2 THOC3 THOC5 THOC6 THOC7 THRAP3 TJP1 TJP3 TMA16 TMEM263 TMOD3 TNK1 TOP1 TOP2A TOX4 TPM1 TPM2 TPM3 TPM4 TPR TPX2 TRA2A TRA2B TRIOBP TRMT10A TSR1 TTF1 TUBB TUBB4B TUBD1 TUFM TUT7 TWF2 TWNK TXN U2AF1 U2AF2 U2SURP UACA UBTF UCHL5 UHRF1 UPF1 UPF2 UPF3B USP10 USP16 USP36 USP42 USP7 UTP18 UTP23 UTP3 VANGL1 VAPA VDAC2 VDAC3 VRK2 WARS1 WDR3 WDR33 WDR36 WDR5 WDR77 WDR82 WRNIP1 XAB2 XPC XRCC5 XRCC6 YBX1 YWHAE YWHAG YWHAZ ZBTB11 ZC3H4 ZCCHC17 ZCCHC8 ZFC3H1 ZMYM1 ZNF106 ZNF207 ZNF280C ZNF281 ZNF512 ZNF609 ZNF616 ZNF638 ZNF770 ZNHIT3

Column: Suppl_Table_S3.xlsx-proteinGroups-Gene_names
Genes (181): A2ML1 ACVR1 ALDOC ALOX12B ALYREF ANKRD35 ANTKMT ANXA1 APOC3 APOD ARG1 ASPRV1 ATXN2L AZGP1 BCAR1 BCAR3 BCHE BCLAF1 BLMH BTBD9 CAD CALML3 CALML5 CAPZA1 CASP14 CAT CDSN CKAP4 CLU CNTRL CPSF1 CPSF2 CPSF3 CPSF4 CREBRF CRNN CSPP1 CSTA CSTB CSTF2 CTSB CTSD CTSH CTSV CUL3 DCD DDX5 DHX29 DNAJA3 DNAJB6 DSC1 DSC3 DSG1 DSP ECM1 ENO1 EPPK1 ERH FABP5 FARSA FAU FIP1L1 G3BP2 GAPDH GGCT GSDMA GSTP1 H4C1 HAL HNRNPK HNRNPM HSPA5 HSPB1 IGLL5 IGSF22 ITPRID2 IVL JUP KCTD10 KIF4B LGALS1 LGALS7 LMNA LTF LYZ MB21D2 MCM2 MPRIP MRPL34 MRPS7 MYH10 MYH14 MYH9 MYL6 MYO1B MYO1C MYO6 NCCRP1 NDUFA10 NIPSNAP1 NUFIP2 PDE4C PDIA4 PIP PLEC PM20D1 POF1B PPP1R12A PPP6R2 PRDX2 PRSS3 PSMA3 PSMA5 PSMB1 PSMB4 RAB11FIP5 RAB2A RACK1 RAN RB1CC1 RBM14 RGS10 RNH1 RPL13 RPL22 RPL23 RPL23A RPL27A RPL35 RPL37A RPL38 RPLP2 RPS11 RPS13 RPS14 RPS15A RPS16 RPS17 RPS18 RPS19 RPS20 RPS23 RPS24 RPS25 RPS29 RPS3 RPS7 S100A14 S100A16 S100A8 S100A9 SBSN SCAPER SERPINB3 SFN SH2D3A SLX9 SOD1 SYMPK TAF15 TGM1 TGM3 THRAP3 TIAL1 TMOD3 TPI1 TPM3 TPM4 TRIM21 TSFM TTC6 TTN TXN UBAP2L VDAC2 VGF WDR33 WWC1 YBX1 ZNF585B ZNRD2

Column: Suppl_Table_S3.xlsx-Significant_FDR_5-Gene_names
Genes (11): A2ML1 CPSF2 CPSF3 CPSF4 CSTF2 FIP1L1 MRPL34 RB1CC1 RPS29 SYMPK WDR33

Column: Suppl_Table_S5.xlsx-Sympk_depletion_vs_WT-Gene_names
Genes (843): ABCD3 ABCF1 ABCF2 ACACA ACIN1 ACTL6A ACTN4 ACTR2 ACTR3 ACTR5 ACTR8 ADNP AGAP1 AGAP3 AHCTF1 AHNAK AHSA1 AKAP17A AKAP8L ANKRD11 ANKRD12 ANKRD17 ANXA1 AP2A1 AP2B1 AP2M1 AP2S1 AP3D1 AP3S1 AQR ARCN1 ARF4 ARF5 ARGLU1 ARHGAP10 ARHGEF2 ARID1A ARID2 ARL1 ARL6IP4 ARPC1B ARPC2 ARPC3 ARPC5L ARRB1 ARRB2 ASH1L ASH2L ASPH ATAD5 ATP2A2 ATP5F1A ATP5F1C ATRX ATXN2L ATXN7 ATXN7L1 ATXN7L3 BAG2 BAIAP2 BANF1 BAZ1A BAZ1B BBX BCAS2 BCCIP BCL7A BCL7C BCLAF1 BICRA BICRAL BMP2K BMS1 BPTF BRD1 BRD7 BRD9 BRIX1 BRPF1 BTBD2 BUB3 BUD13 C11orf98 C19orf53 C1QBP C1orf226 C1orf35 CAAP1 CACTIN CAD CAPZA1 CAPZB CASP14 CBX1 CBX3 CBX5 CBX6 CCAR2 CCDC12 CCDC137 CCDC47 CCDC59 CCDC86 CCNL1 CCNT1 CCT4 CCT8 CDC40 CDC42BPA CDC5L CDC73 CDCA2 CDK12 CDK9 CDKN2AIP CEBPZ CETN2 CETN3 CFAP20 CFL1 CHAF1A CHAF1B CHAMP1 CHD1L CHD2 CHD3 CHD4 CHD6 CHD7 CHERP CIRSR CKAP4 CLINT1 CLIP2 CLK1 CLK2 CMTR1 CNIH4 COIL COPE CORO1C CPNE3 CPSF1 CPSF2 CPSF4 CPSF6 CRNKL1 CSNK2A2 CTR9 CUL1 CWC25 CXXC1 DAP3 DARS1 DAXX DBT DCD DDX10 DDX17 DDX18 DDX20 DDX21 DDX23 DDX24 DDX27 DDX31 DDX41 DDX42 DDX46 DDX5 DDX50 DDX52 DDX54 DDX55 DDX56 DEK DHCR24 DHX15 DHX30 DHX35 DHX37 DHX38 DHX8 DIDO1 DKC1 DNAJA1 DNAJA2 DNAJB6 DNMT1 DNTTIP1 DNTTIP2 DPY30 DRG1 DSC1 DSG1 DSP DYNC2I1 EBNA1BP2 EEF1A2 EEF1G EEF2 EEFSEC EFTUD2 EIF2AK2 EIF2B4 EIF2S1 EIF2S2 EIF3D EIF4A3 EIF5B EIF6 ELAVL1 ELOA ELOC ENO1 EPB41L1 EPB41L5 EPRS1 ERCC1 ERH ESCO2 ESYT2 EZR FAM111A FAM133B FAM76B FASN FAU FBL FBLL1 FBXO11 FBXO28 FIP1L1 FLII FRG1 FTSJ3 FXR1 GAPDH GAR1 GATAD2A GATAD2B GEMIN2 GEMIN4 GKAP1 GLYR1 GNL2 GNL3 GPALPP1 GPATCH1 GPATCH4 GPATCH8 GPC1 GRWD1 GSN GTF2E2 GTF2F1 GTPBP4 H1-0 H1-10 H1-4 H1-6 H3-7 H4C1 HACD3 HBS1L HCFC1 HDAC1 HDAC2 HELLS HEPHL1 HEXIM1 HIRA HMGA1 HMGA2 HMGXB4 HNRNPA3 HNRNPF HNRNPK HNRNPL HNRNPM HNRNPU HP1BP3 HPSE HSP90AA1 HSP90AB1 HSPA5 HSPA8 HSPA9 HSPH1 IARS1 ILF2 IMPDH2 ING1 INO80 INO80C INO80D INO80E ITGA3 JMJD6 JPH1 JUNB JUP KARS1 KAT6A KDM3B KDM5A KEAP1 KHDRBS1 KHSRP KIF23 KIF3A KIF3B KMT2A KNOP1 KPNA2 KPNA3 KRCC1 KRI1 KRR1 KRT18 KTN1 LACTB LARP1 LARP7 LBR LLPH LMNA LRRC47 LRRC59 LRRFIP1 LTV1 LUC7L2 LUC7L3 LYAR LYPLA2 MACROH2A1 MACROH2A2 MAGEB2 MAGT1 MAN1A1 MAP2K3 MAP4 MAP4K4 MBD3 MCCC1 MCCC2 MCM4 MCM5 MCRS1 MCTS1 MDK MECP2 MED1 MED10 MED14 MED17 MED19 MED23 MED4 MED8 MED9 MEPCE METAP2 MIDEAS MKI67 MORF4L1 MORF4L2 MPHOSPH8 MPRIP MRGBP MRPS11 MRPS18B MRPS22 MRPS23 MRPS24 MRPS28 MRPS35 MRPS5 MRPS7 MRPS9 MSL1 MTA1 MTA2 MTDH MTREX MYBBP1A MYCBP2 MYH10 MYH14 MYH9 MYL12A MYL12B MYL6 MYL6B MYO18A MYO1B MYO1C MYO1D MYO5A MYO5B MYO6 NAA40 NAB1 NACA NAT10 NCBP1 NECAP1 NELFE NEMF NF2 NFAT5 NFIC NFRKB NGDN NHP2 NIFK NKAP NKAPD1 NKTR NOC3L NOL10 NOL12 NOL6 NOM1 NONO NOP10 NOP16 NOP2 NOP53 NOP56 NOP58 NOS1AP NOSIP NPM1 NRDE2 NSA2 NSD2 NSD3 NUCLEOLIN NUDT21 NUFIP1 NUMA1 OCRL PABPC4 PAF1 PAK1IP1 PARP1 PARP2 PAXBP1 PBRM1 PC PCBP1 PCCA PCCB PDIA4 PGAM5 PHB2 PHF10 PHF2 PHF3 PHF6 PINX1 PIP4K2A PIP4K2B PIP4K2C PKM PLEC PLRG1 PNN POGZ POLR1A POLR1B POLR1C POLR1E POLR1F POLR1G POLR2E POLR2H POLR2L POP1 PPIA PPIG PPIH PPIL1 PPP1CA PPP1CB PPP1CC PPP1R10 PRDM10 PRDX1 PRDX2 PRDX4 PRDX6 PRKDC PRMT1 PRMT5 PRP4K PRPF19 PRPF3 PRPF38B PRPF4 PRPF40A PRPF6 PRPF8 PRR11 PSIP1 PTBP1 PTCD3 PTRH1 PUF60 PUM3 PYGB RAB10 RAB11FIP1 RAB35 RABL6 RACGAP1 RACK1 RAD23B RAE1 RAI14 RALBP1 RAN RBBP4 RBBP5 RBBP6 RBBP7 RBM14 RBM15 RBM17 RBM25 RBM28 RBM39 RBM8A RBMX2 RBPJ RCC2 RCL1 REPS1 REXO4 RFC1 RIOK1 RIOX2 RNF2 RNPS1 RP9 RPA1 RPA2 RPA3 RPF2 RPL10 RPL10A RPL11 RPL12 RPL13 RPL14 RPL15 RPL18 RPL18A RPL19 RPL21 RPL22 RPL23 RPL23A RPL24 RPL26 RPL27 RPL27A RPL28 RPL29 RPL3 RPL31 RPL32 RPL34 RPL35 RPL35A RPL36 RPL36AL RPL38 RPL4 RPL5 RPL6 RPL7 RPL7A RPL8 RPL9 RPLP2 RPN1 RPP30 RPP40 RPRD1B RPRD2 RPS10 RPS11 RPS13 RPS14 RPS15A RPS16 RPS18 RPS19BP1 RPS2 RPS20 RPS23 RPS24 RPS25 RPS27 RPS27L RPS3 RPS3A RPS6 RPS7 RPS8 RPS9 RRBP1 RRP1 RRP12 RRP15 RRP1B RRP7A RRS1 RSBN1 RSBN1L RSL24D1 RSRC1 RUVBL1 RUVBL2 S100A6 S100A8 S100A9 SAP18 SAP30BP SART1 SART3 SCAF1 SDAD1 SDC1 SDC4 SEC61B SEC62 SERBP1 SERPINB12 SERPINH1 SF3A3 SF3B1 SF3B2 SF3B3 SF3B4 SF3B5 SF3B6 SFN SFPQ SFSWAP SGF29 SGO2 SIN3A SINHCAF SKP1 SLC16A1 SLC16A3 SLC1A5 SLC2A1 SLX4 SMARCA2 SMARCA4 SMARCA5 SMARCB1 SMARCC1 SMARCC2 SMARCD1 SMARCD2 SMARCD3 SMARCE1 SMNDC1 SND1 SNIP1 SNRNP200 SNRNP70 SNRPA1 SNRPD1 SNRPD2 SNRPD3 SNRPE SNRPF SNU13 SNW1 SNX18 SNX9 SON SPATS2L SPOUT1 SPTAN1 SPTBN1 SPTY2D1 SRBD1 SREK1 SREK1IP1 SRP14 SRP72 SRPK1 SRPK2 SRRM1 SRRM2 SRSF1 SRSF10 SRSF11 SRSF2 SRSF3 SRSF4 SRSF6 SRSF7 SRSF8 SRSF9 SSBP1 SSRP1 STEEP1 STT3A STT3B SUB1 SUGP2 SUPT16H SUPT20H SUPT3H SUPT7L SURF6 SYNCRIP TADA1 TADA2B TADA3 TAF10 TAF12 TAF2 TAF3 TAF4 TAF5 TAF5L TAF6 TAF6L TAF7 TAF9 TAF9B TAOK1 TAOK2 TAOK3 TBL2 TCERG1 TCF20 TCF25 TCOF1 TCP1 TECR TFPT THOC1 THOC2 THOC3 THOC5 THOC6 THOC7 THRAP3 TJP1 TJP3 TMA16 TMEM263 TMOD3 TNK1 TOP1 TOP2A TOX4 TPM1 TPM2 TPM3 TPM4 TPR TPX2 TRA2A TRA2B TRIOBP TRMT10A TSR1 TTF1 TUBB TUBB4B TUBD1 TUFM TUT7 TWF2 TWNK TXN U2AF1 U2AF2 U2SURP UACA UBTF UCHL5 UHRF1 UPF1 UPF2 UPF3B USP10 USP16 USP36 USP42 USP7 UTP18 UTP23 UTP3 VANGL1 VAPA VDAC2 VDAC3 WARS1 WDHD1 WDR3 WDR33 WDR36 WDR5 WDR77 WDR82 WRNIP1 XAB2 XPC XRCC5 XRCC6 YBX1 YWHAE YWHAG YWHAZ ZBTB11 ZC3H14 ZC3H4 ZCCHC17 ZCCHC8 ZFC3H1 ZNF106 ZNF207 ZNF280C ZNF281 ZNF384 ZNF512 ZNF609 ZNF616 ZNF638 ZNF770 ZNHIT3

Column: Suppl_Table_S7.xlsx-Sheet1-nearest_gene
Genes (393): ABCA6 ABCB9 ABCF3 ABHD3 ACACA ACOT9 ACSL3 ADAM20 ADAMTS12 ADARB1 ADGRA3 ADK ALDH8A1 AMY2B ANKRD36 ANKRD36B ANKRD50 ANXA3 AOC3 APP AQR ARFGAP3 ARID1B ASB3 ASB9 ATF1 ATP6V1B2 ATP9B AUH B4GALT1 BCAS2 BCKDK BCL2L1 BFAR BICD2 BRK1 BTRC C11orf86 C13orf46 C3orf62 CACNA1B CAND1 CARMIL1 CCDC12 CCN5 CCNL1 CD55 CDC25B CENPA CENPW CEP192 CEP44 CHIC1 CHMP6 CHMP7 CILP2 CISD1 CNTROB COA7 COL12A1 COPS2 COTL1 COX18 CRCP CRK CSNK1G3 CSPG4 CTH CTNND1 CTSC CUL2 CUL4A CYB5R4 CYCS CYP2C19 CYP2D6 DDX18 DDX56 DHRS2 DIP2A DIS3L2 DMRTA2 DNAH3 DR1 DRAM2 DRAP1 DST DTNB DUSP5 DYNC1LI2 DYNLL2 DYRK1A DYRK1B ECM1 ECT2 EEF1A2 EHF EIF2S3 EIF3E EIF3F EIF4A3 EIF4E ENSA EPPK1 ESYT2 ETV7 FAAH FAAH2 FAM209A FAM222A FBXO46 FBXW7 FDX1 FGF8 FSBP G6PD GABRB2 GALNT2 GAPVD1 GBE1 GBP2 GDA GNAI1 GOLGA6L9 GON4L GPC1 GPR156 GPR63 GRB2 GSDMB GTF2H1 GTF3C6 H1-10 H1-2 H2AC14 H2AC15 H2BC11 H2BC12 H2BC21 H3C11 H4C5 HELLS HGH1 HIF1AN HLA-DOB HNRNPD HNRNPLL HPX HSPA4L ICE1 IFI30 IGF2BP1 IGHMBP2 IL13RA1 IL20RB IMPA1 INSIG2 IPO11 ITGA3 JMJD4 KANSL2 KARS1 KDM4C KDM5C KDM6A KIRREL1 KPNA2 KRABD3 KRCC1 LAMP2 LARP1B LAS1L LCMT1 LDLRAD1 LDLRAD3 LIMCH1 LMO7 LRIT3 MAB21L3 MAP2K2 MAP3K7 MAP7D1 MAPKAPK2 MAPRE2 MED10 MEMO1 MEPCE MFSD1 MLLT3 MRPL21 MRPL3 MRPL36 MRPL58 MRPS21 MRTO4 MSRB1 MTMR3 MTRR MYC MYDGF MYH9 MYOF NAA50 NAPG NCKAP5L NDFIP2 NDST1 NDUFAF8 NECAB3 NEK10 NFKBIL1 NFYA NKD2 NMD3 NOB1 NOP53 NPIPB5 NSFL1C NSUN5 NUCLEOLIN OGDH OLR1 OR2K2 OSBP2 OSTC OSTF1 PA2G4 PANX1 PDLIM5 PHF8 PHKA2 PJA2 PLAGL2 PLK3 PNP POLR3K PPARGC1A PPP1R10 PRMT2IP PRPF3 PRR5L PSMG1 PTGES2 PTPRU PWWP2B PXDC1 RAB11B RAB18 RAP2B RARS1 RBM22 RBM25 RBM5 REXO2 RIMKLB RNF168 ROPN1L RPF2 RPL3 RPL37A RPS14 RPS6KC1 RPSA RPTOR RRM2 RRP12 RRP9 RSL24D1 RTCB RXRA RYK SAP30BP SARS1 SART1 SEC31A SELENOS SELPLG SERPINH1 SH3BP5L SH3RF1 SHISA4 SLC12A2 SLC16A1 SLC17A8 SLC20A1 SLC25A10 SLC29A2 SLC35C1 SLC35E4 SLC35H1 SLC39A8 SLC3A2 SLC7A11 SLC7A5 SMC2 SND1 SNRNP48 SNRPE SNX13 SNX6 SP3 SPRTN SREK1 SRM SSMEM1 ST6GALNAC4 STAU2 STK10 STX4 STXBP5 SUCNR1 SULT1A1 SYAP1 TAB2 TAF4B TBC1D2 TBC1D3 TBC1D30 TBC1D3C TBC1D3H TBC1D3I TBC1D3L TBL1XR1 TCN2 TEDC1 TGFBR1 THOC3 TINCR TKT TMCO1 TMEM201 TMEM44 TMEM64 TMEM67 TNFSF9 TNIP1 TPT1 TRIM3 TRIM35 TRIM71 TRIM8 TRIOBP TRMT44 TRMT61A TRMU TTC27 TUFT1 TXK TXNRD1 UCK2 UNC13B UPP1 USP10 USP15 UTP11 VAPA VCPKMT VPS52 VWCE WDR1 WDR91 YBX3 YY1AP1 ZBTB10 ZDHHC11 ZDHHC20 ZFC3H1 ZFP69B ZFYVE1 ZMAT3 ZNF114 ZNF14 ZNF142 ZNF165 ZNF226 ZNF277 ZNF281 ZNF283 ZNF326 ZNF35 ZNF441 ZNF45 ZNF484 ZNF561 ZNF565 ZNF622 ZNF697 ZNF708 ZNF721 ZNF736 ZNF780A ZNF800 ZNF883

Column: Suppl_Table_S8.xlsx-proteinGroups_TDTAG_T-Gene_names
Genes (1063): AAK1 ABCF1 ABCF2 ACACA ACACB ACIN1 ACOT7 ACTL6A ACTN4 ACTR5 ACTR8 ADD3 ADNP AGAP1 AGAP3 AHCTF1 AHDC1 AHNAK AHSA1 AKAP17A AKAP8L ALDH18A1 ANKEF1 ANKRD11 ANKRD12 ANKRD17 ANKS1B ANP32A ANP32B ANXA1 AP1B1 AP2A1 AP2A2 AP2B1 AP2M1 AP2S1 AP3D1 AP3S1 APOBEC3C AQR ARCN1 ARF4 ARF5 ARG1 ARGLU1 ARHGAP10 ARHGEF2 ARID1A ARID2 ARL1 ARL6IP4 ARMCX5 ARPC1B ARPC2 ARRB1 ARRB2 ASH1L ASH2L ASNS ASPH ATAD5 ATP5F1A ATP5F1B ATP5F1C ATRX ATXN7 ATXN7L1 ATXN7L3 AURKAIP1 BAG2 BAIAP2 BAIAP2L1 BANF1 BAZ1A BAZ1B BBX BCAS2 BCCIP BCL7C BCLAF1 BICRA BICRAL BLMH BMP2K BMS1 BOP1 BPTF BRD2 BRD7 BRD9 BRIX1 BTBD2 BUB3 BUD13 BUD31 C11orf98 C12orf43 C19orf53 C1QBP C1orf226 C1orf35 CAAP1 CABIN1 CACTIN CACYBP CAD CALR CANX CAPRIN1 CAPZA1 CAPZA2 CAPZB CASP14 CAVIN1 CBX1 CBX3 CBX4 CBX5 CBX6 CBX8 CCDC12 CCDC137 CCDC47 CCDC59 CCDC86 CCNK CCNL1 CCT2 CCT3 CCT4 CCT5 CCT6A CCT8 CD2BP2 CD44 CDC40 CDC42BPA CDC5L CDC73 CDCA2 CDK11A CDK11B CDK12 CDK9 CDKN2AIP CEBPZ CETN2 CETN3 CFAP20 CFL1 CHAF1A CHAF1B CHD1 CHD1L CHD2 CHD4 CHD6 CHD7 CHERP CIRBP CIRSR CKAP4 CLINT1 CLK1 CLK2 CLTC CMTR1 CNIH4 COIL COPA COPB1 CPSF1 CPSF2 CPSF3 CPSF4 CPSF6 CRNKL1 CSNK2A2 CSTF2 CTR9 CUL1 CWC15 CWC22 CWC25 CYBA DAP3 DAXX DBT DCD DDX1 DDX10 DDX17 DDX18 DDX20 DDX21 DDX23 DDX24 DDX27 DDX31 DDX41 DDX42 DDX46 DDX47 DDX5 DDX52 DDX54 DDX55 DDX56 DDX60 DEF6 DEK DHX15 DHX16 DHX30 DHX35 DHX37 DHX38 DHX8 DHX9 DIDO1 DIMT1 DIP2B DKC1 DLD DNAJA1 DNAJA2 DNAJA3 DNAJB11 DNAJB6 DNAJC2 DNAJC9 DNMT1 DNTTIP2 DOT1L DPY30 DRG1 DSC1 DSC3 DSG1 DSP DYNC2I1 DYNC2I2 EBNA1BP2 EEF1A2 EEF1B2 EEF1D EEF1G EEF2 EEFSEC EFTUD2 EIF1AD EIF2A EIF2AK2 EIF2B4 EIF2S1 EIF2S2 EIF3A EIF3B EIF3D EIF3E EIF3G EIF3L EIF4A3 EIF4B EIF4H EIF5B EIF6 ELAVL1 ELOA ELOB ELOC ENO1 EPB41L1 EPB41L4B EPB41L5 EPPK1 EPRS1 EPS15 EPS15L1 ERCC1 ERCC3 ERCC4 ERH ESCO2 ESYT2 ETF1 EZR FAM111A FAM111B FAM76B FARP1 FASN FAU FBL FBXO11 FBXO28 FBXO45 FCF1 FEN1 FGFBP1 FGFRL1 FIP1L1 FLII FLNA FMR1 FRG1 FTSJ3 FUS FXR1 FXR2 FYRD1 G3BP1 G3BP2 GAPDH GAR1 GATAD2B GEMIN2 GEMIN4 GKAP1 GLYR1 GNL1 GNL2 GNL3 GNL3L GPALPP1 GPATCH1 GPATCH4 GPATCH8 GPC1 GRB2 GRWD1 GTF2A1 GTF2E2 GTF2F1 GTF2F2 GTF2H1 GTF3C1 GTF3C2 GTPBP4 GULP1 H1-0 H1-10 H1-4 H3-7 H4C1 HACD3 HAL HBS1L HCFC1 HDAC2 HDGFL2 HDLBP HEATR1 HELLS HEPHL1 HIRA HMGA1 HMGA2 HMGB2 HMGXB4 HNRNPA0 HNRNPA3 HNRNPD HNRNPDL HNRNPF HNRNPH1 HNRNPK HNRNPL HNRNPLL HNRNPM HNRNPR HNRNPU HP1BP3 HPSE HSP90AA1 HSP90AB1 HSP90B1 HSPA5 HSPA8 HSPA9 HSPB1 HSPD1 HSPH1 IARS1 IK ILF2 ILF3 IMPDH2 ING1 INO80 INO80C INO80D INO80E INTS13 INTS3 ISY1 ITGA3 JMJD6 JPH1 JUNB JUP KDM5A KEAP1 KHDRBS1 KIF18A KIF23 KIF2A KLHL7 KMT2A KNOP1 KPNA2 KPNA3 KRCC1 KRI1 KRR1 KRT18 KTN1 LACTB LARP7 LBR LDHA LEO1 LLPH LMNA LMNB1 LRRC47 LRRC59 LRRFIP1 LTV1 LUC7L LUC7L2 LUC7L3 LYAR MACROH2A1 MACROH2A2 MAGEB2 MAGT1 MAP4 MAP4K4 MATR3 MCCC1 MCCC2 MCIDAS MCM3 MCM4 MCM5 MCM7 MCRS1 MCTS1 MDK MECP2 MED1 MED11 MED12 MED14 MED17 MED18 MED19 MED20 MED21 MED22 MED23 MED26 MED27 MED30 MED31 MED4 MED6 MED7 MED8 MED9 MEPCE METAP2 METTL13 MFAP1 MIDEAS MKI67 MLLT1 MLLT10 MLLT6 MORF4L1 MORF4L2 MOV10 MPHOSPH10 MPHOSPH8 MRGBP MRPL15 MRPL4 MRPS10 MRPS11 MRPS14 MRPS18B MRPS2 MRPS22 MRPS23 MRPS24 MRPS25 MRPS26 MRPS27 MRPS28 MRPS31 MRPS34 MRPS35 MRPS5 MRPS6 MRPS7 MRPS9 MSL1 MT-ATP6 MT-CO2 MTA2 MTDH MTREX MYBBP1A MYCBP2 MYH10 MYH14 MYH9 MYL6 MYO18A MYO1D NAA40 NAB1 NACA NAP1L1 NAP1L4 NAT10 NCBP1 NECAP1 NECAP2 NELFE NEMF NF2 NFIC NFRKB NGDN NHP2 NHSL3 NIFK NKAP NKAPD1 NKTR NOB1 NOC3L NOL10 NOL11 NOL12 NOL6 NOLC1 NOM1 NONO NOP10 NOP16 NOP2 NOP53 NOP56 NOP58 NOS1AP NOSIP NPM1 NPM3 NSA2 NSD3 NT5C2 NTN1 NUCLEOLIN NUDT21 NUFIP1 OCRL P4HB PABPC4 PAF1 PAK1IP1 PARP1 PARP2 PAXBP1 PBRM1 PC PCBP1 PCBP2 PCCA PCCB PDAP1 PDIA4 PDIA5 PDXDC1 PES1 PGAM5 PHB2 PHC2 PHETA1 PHF10 PHF2 PHF6 PINX1 PIP4K2C PKM PKP1 PLCB4 PLEC PLRG1 PNN POGZ POLR1A POLR1B POLR1C POLR1E POLR1F POLR1G POLR2A POLR2B POLR2C POLR2E POLR2H POLR2L POP1 PPIA PPIB PPIG PPIH PPIL1 PPIL4 PPL PPM1G PPP1CA PPP1CB PPP1CC PPP1R10 PPP1R9A PRDM10 PRDX1 PRDX2 PRDX6 PRKDC PRMT1 PRMT5 PRP4K PRPF19 PRPF3 PRPF38A PRPF38B PRPF4 PRPF40A PRPF6 PRPF8 PRR11 PRSS3 PSIP1 PSMD11 PTBP1 PTCD3 PTGES3 PTMA PTMS PTRH1 PUF60 PUM3 PYGB RAB11FIP1 RAB11FIP2 RAB18 RAB3D RABL6 RACGAP1 RACK1 RAD23B RAE1 RALBP1 RALY RAN RANBP1 RBBP4 RBBP5 RBBP6 RBBP7 RBM10 RBM14 RBM15 RBM17 RBM22 RBM25 RBM3 RBM34 RBM39 RBM8A RBMX2 RBPJ RCC2 RCL1 REPS1 REXO4 RFC1 RFC2 RFC5 RIOK1 RIOX2 RNF2 RNF214 RNPS1 RP9 RPA1 RPA2 RPA3 RPF2 RPL10 RPL10A RPL11 RPL12 RPL13 RPL14 RPL15 RPL18 RPL18A RPL19 RPL21 RPL22 RPL22L1 RPL23 RPL23A RPL24 RPL26 RPL26L1 RPL27 RPL27A RPL28 RPL29 RPL3 RPL31 RPL32 RPL34 RPL35 RPL35A RPL36 RPL36AL RPL37 RPL38 RPL4 RPL5 RPL6 RPL7 RPL7A RPL8 RPL9 RPLP2 RPN1 RPN2 RPP30 RPRD1B RPRD2 RPS11 RPS13 RPS14 RPS15A RPS16 RPS17 RPS19BP1 RPS2 RPS20 RPS23 RPS24 RPS25 RPS27 RPS27L RPS28 RPS3 RPS3A RPS6 RPS7 RPS8 RPS9 RPSA RRBP1 RRP1 RRP12 RRP15 RRP1B RRP7A RRP9 RRS1 RSBN1 RSBN1L RSL1D1 RSL24D1 RSRC1 RTCB RTN4 RUFY3 RUVBL1 RUVBL2 S100A14 S100A16 S100A6 S100A8 S100A9 SACK1D SAP18 SAP30BP SART1 SART3 SCAF1 SDAD1 SDC1 SDC4 SEC62 SERBP1 SERPINH1 SF3A1 SF3A3 SF3B1 SF3B2 SF3B3 SF3B5 SF3B6 SFI1 SFN SFPQ SFSWAP SGF29 SGO2 SHTN1 SIN3A SINHCAF SKIC8 SKP1 SLC16A1 SLC16A3 SLC1A5 SLC2A1 SLC3A2 SLX4 SMARCA1 SMARCA2 SMARCA4 SMARCA5 SMARCB1 SMARCC1 SMARCC2 SMARCD1 SMARCD2 SMARCE1 SMNDC1 SMU1 SND1 SNIP1 SNRNP200 SNRNP70 SNRPA SNRPA1 SNRPB2 SNRPD1 SNRPD2 SNRPD3 SNRPF SNU13 SNW1 SNX18 SNX9 SON SPOUT1 SPRYD3 SPTBN5 SRBD1 SREK1 SREK1IP1 SRGAP1 SRP14 SRP72 SRP9 SRPK1 SRPK2 SRPRB SRRM1 SRRM2 SRRT SRSF1 SRSF10 SRSF11 SRSF2 SRSF3 SRSF4 SRSF5 SRSF6 SRSF7 SRSF8 SRSF9 SSB SSBP1 SSRP1 STAU1 STEEP1 STT3A STT3B SUB1 SUGP2 SUMO2 SUPT16H SUPT20H SUPT3H SUPT7L SURF6 SYF2 SYMPK SYNCRIP SYT1 SYT7 TADA1 TADA2B TADA3 TAF10 TAF11 TAF12 TAF13 TAF15 TAF1B TAF2 TAF3 TAF4 TAF4B TAF5 TAF5L TAF6 TAF6L TAF7 TAF8 TAF9 TAF9B TAOK1 TAOK2 TAOK3 TBC1D10B TBL2 TBL3 TCERG1 TCF25 TCOF1 TCP1 TECR TFIP11 TFPT THOC1 THOC2 THOC3 THOC5 THOC6 THOC7 THRAP3 TJP1 TJP2 TJP3 TKT TMA16 TMCO1 TMEM263 TMOD3 TMPO TNK1 TOE1 TOP1 TOP1MT TOP2A TOPBP1 TOX4 TPM3 TPX2 TRA2A TRA2B TRIM25 TRIM28 TRIOBP TRIP12 TRMT10A TSPYL1 TSPYL2 TSR1 TTC3 TTF1 TUBB TUBD1 TUFM TUT4 TUT7 TWF2 TXLNA TXN U2AF1 U2AF2 U2SURP UACA UBN1 UBTF UCHL5 UHRF1 UPF1 UPF2 UPF3B USH2A USP10 USP16 USP36 USP39 USP42 USP7 UTP11 UTP14A UTP15 UTP18 UTP23 UTP3 UTP4 VANGL1 VAPA VDAC2 VDAC3 WDR12 WDR3 WDR33 WDR36 WDR43 WDR46 WDR48 WDR5 WDR75 WDR76 WDR77 WDR82 WDR83 WRAP53 XAB2 XPC XRCC5 XRCC6 YBX1 YBX3 YTHDC1 YWHAB YWHAE YWHAG YWHAH YWHAZ YY1 ZBTB11 ZC3H11A ZC3H14 ZC3H15 ZC3H18 ZC3H4 ZCCHC10 ZCCHC17 ZCCHC8 ZFC3H1 ZMYM1 ZNF106 ZNF148 ZNF207 ZNF281 ZNF512 ZNF609 ZNF616 ZNF638 ZNF644 ZNF770 ZNHIT3 ZRANB2

Column: Suppl_Table_S9.xlsx-Table-Classification
Genes (434): A2M AADAT ABCD3 ABHD17C ACAP2 ADAM9 ADAMTSL4 ADCY1 ADIPOR2 ADO AFG2B AFTPH AIMP1 AKAP11 AKIRIN2 ANKIB1 ANKRD40 ANLN ANXA5 AP1S3 AREG ARF4 ARF6 ARGLU1 ARHGAP21 ARHGAP42 ARHGAP5 ARHGEF2 ARHGEF3 ARHGEF5 ARID2 ARID4A ARL6IP6 ATAD2 ATG12 ATP2B1 ATP5F1B ATP5MC3 ATP5MJ ATXN7L3B B4GALT6 BBS10 BBX BCAR3 BCL10 BCLAF1 BLTP1 BTBD3 BTBD8 BTG1 C10orf88 C16orf95 C19orf67 C1D C6orf141 C9orf43 CACHD1 CAMP CAPRIN2 CAPZA2 CASP7 CAV1 CAV2 CBFB CBLL1 CBLN3 CCNB1 CCT2 CCT6B CCT8 CDC42SE2 CDIN1 CDKAL1 CDKN1B CEP350 CHM CHMP2B CKAP2 CKS2 CLEC2D CLK1 CNIH1 CNN3 CNOT2 CNOT8 COIL COX7C CREBZF CRPPA CUL4B CWC15 CYP24A1 DAD1 DCAF16 DCAF6 DCP1A DDAH1 DDX6 DERA DHX9 DNAJB9 DNAJC3 DPH5 DPM1 DRD1 DROSHA DZIP3 EBAG9 ECPAS ECT2 EEF1B2 EIF1 EIF1B EIF4E EMC2 ENTPD6 EPB41L2 EPC2 EPS8 EREG ETNK1 ETV1 EXOC5 FAABTP FAM120A FAM133B FAM76B FAR1 FBLN1 FBXO5 FEM1C FMR1 FNDC3A FOXD4L5 FOXN2 FRZB FXR1 FZD6 GABARAPL2 GADD45A GALNT7 GARS1 GAS2L3 GFPT1 GLRX5 GMNN GNAI1 GNAT2 GOLT1B GORAB GOT1 GPBP1 GPRC5D GSPT1 GULP1 H2AC11 H2AC14 H2AC15 H2AZ1 H2BC4 H4C9 HIF1A HINT3 HIPK3 HLTF HMGN2 HNRNPA1 HNRNPA3 HNRNPK HOOK1 HSPH1 HTATIP2 HYCC2 IARS1 ID3 IK IL37 IMPACT IP6K2 IRF2BP2 ITGAV ITPRID2 IVNS1ABP JPH1 KCTD3 KDM3A KIF21A KIF23 KLF12 KLF5 KRT39 LAMA2 LAPTM4A LBR LEMD3 LHFPL2 LIF LMO4 LPXN LRRC42 LRRC58 LTN1 LYRM1 MACIR MACO1 MAN1A1 MAN1C1 MAOA MAP3K4 MAP3K7CL MAPRE2 MB21D2 MED18 MED30 MEX3C MFNG MICU2 MINPP1 MIS18BP1 MPC2 MPP7 MRFAP1 MRPL22 MSL2 MSRB3 MYL12A MYL12B NAA16 NDC80 NDUFA8 NDUFB3 NDUFB4 NFKBIZ NFYB NHLRC3 NIF3L1 NIN NIPBL NOAZFP NOL8 NOP10 NR3C1 NSUN3 NUFIP2 NUP153 NUP37 NUP54 OPTN OR2D2 ORC5 ORC6 OSBPL10 OSGIN2 OXR1 PAAF1 PARP6 PARP8 PAXIP1 PCNP PDGFC PGRMC1 PHC3 PHF14 PHF19 PHLDA1 PIGV PKD2 PLAA PLEKHF2 PLK2 PLOD2 PMAIP1 PNRC2 POMP POT1 POU5F1B PPIG PPM1A PPP2R5A PPP3CA PPTC7 PRIM2 PRKACB PRRC1 PRSS12 PRSS16 PSMD6 PSME4 PTEN PTPRG PTPRK PTTG1 QKI RAB11FIP2 RAB22A RAI14 RAPGEF2 RB1CC1 RCCD1 RCOR3 REEP3 RELCH RFC1 RFX2 RHOB RIOK2 RNF111 RNGTT RPL21 RPLP1 RPS27A RPS6KA3 RSRC1 RTCA RWDD1 S100A10 S100A11 SACS SAMD3 SCFD1 SCG2 SCHIP1 SDHAF3 SEC23IP SEC24B SEC24D SECISBP2L SELENOT SEPTIN10 SERPINB1 SESN1 SFR1 SGMS2 SGO2 SH3BGR SHROOM3 SKAP2 SLC25A36 SLC25A40 SLC2A1 SLC30A7 SLC4A1AP SLC7A11 SLK SMAD1 SMARCAD1 SMARCE1 SMC3 SMCO4 SMIM2 SMIM20 SMIM3 SMIM30 SMNDC1 SNX7 SORL1 SOS1 SOX4 SP4 SPAST SPATA31A6 SPIN1 SPOCD1 SQLE SRSF11 SRSF3 ST13 STC2 SUB1 SUPT3H SUZ12 SYNJ2 SYNJ2BP-COX16 TBCA TBX4 TCERG1 TDRD3 TEKT5 TET3 TEX2 TMEM14A TMEM17 TMEM200A TMEM87B TMF1 TMPO TNFRSF21 TOB1 TOM1L2 TOP2A TPRG1 TRIB1 TRIM52 TRIM56 TRIP4 TRMT1L TSHZ1 TSN TSPAN13 TTC9C TUT7 U2SURP UBE2D3 UBE2R2 UBE2T UBR5 UBTD2 UHMK1 UQCRHL USP34 UTRN VAPA VDAC2 VMP1 VPS13C VPS45 WAPL WDR72 XRN1 YBX3 YTHDF3 ZBED8 ZBTB21 ZC3H4 ZC3H6 ZCCHC9 ZDHHC17 ZEB1 ZFAND6 ZFP36L1 ZNF572 ZNF638 ZNF711 ZWINT

Column: Suppl_Table_S9.xlsx-Table-Nearest_gene_enhs; Suppl_Table_S9.xlsx-Table_cluster-Nearest_gene_enhancer
Genes (819): AADAC AADACL2 ABCC2 ABCC3 ABCD3 ABHD6 ABRAXAS2 ACADM ACBD3 ACBD6 ACSF2 ACTN1 ADAM17 ADAR ADD3 ADGRF1 ADGRG6 ADM ADO AFG3L2 AFTPH AGA AHI1 AIFM1 AIG1 AK3 AKAP9 ALCAM ALDH3A2 ALKBH3 ALMS1 AMOTL2 ANAPC15 ANGEL2 ANKRD40 ANKRD50 ANP32E ANXA10 ANXA3 AP1AR AP1M1 AP1S1 AP5Z1 APOLD1 ARB2A ARHGAP42 ARHGEF11 ARID1B ARIH1 ARL14EP ARLN ARMC9 ARRDC3 ARSD ASAH1 ASXL1 ASXL2 ATF2 ATF6 ATIC ATP11B ATP2A2 ATR ATXN1 ATXN7L3 ATXN7L3B AVPI1 AXL B4GALT5 BANP BARD1 BBS10 BBX BCAR3 BCAS2 BCL2L1 BCLAF1 BCOR BDNF BEX3 BHLHE40 BLCAP BMP2K BMP4 BNIP2 BOD1L1 BPGM BRMS1L BRPF3 BSDC1 BTNL9 C18orf21 C1orf198 C1orf53 C2orf69 C5orf34 C6orf141 C9orf40 CA2 CAB39 CALM1 CAND1 CAP1 CAPN2 CAPRIN1 CAPZA2 CAV1 CAV2 CAVIN1 CAVIN3 CCDC90B CCNB1 CCND1 CCNE1 CCNG1 CCNH CCNL1 CCNT1 CD44 CD46 CD55 CD9 CDC42BPA CDC42BPG CDC42EP1 CDC5L CDC7 CDCA4 CDCA7 CDKL2 CDKN1B CDKN2AIP CEP97 CERS2 CERS5 CETN3 CFAP410 CFAP418 CKAP5 CKS2 CLNS1A CLOCK CLTCL1 CMSS1 COMMD10 COQ2 CORO1C COX17 COXFA4 CPLANE2 CPOX CREM CRPPA CSNK1G3 CSRNP1 CTBS CTDSPL2 CTF1 CTR9 CUTA CWC25 CYREN DCAF1 DCAF5 DCBLD2 DCLRE1C DCP2 DCUN1D5 DDHD1 DDOST DDX21 DDX52 DEK DENND5B DEPDC5 DEPDC7 DESI2 DHX15 DHX35 DIAPH3 DIRAS3 DKK1 DNAJA4 DNAJB12 DNTTIP2 DOCK9 DPY19L4 DRC8 DSCC1 DUSP14 DUSP4 DVL3 DYRK1A E2F6 E2F8 ECI2 ECPAS EDEM1 EDEM3 EED EEF1A1 EEIG1 EGFR EIF1 EIF2AK2 EIF2S2 EIF3M EIF4B EIF4E EIF4G2 EIF5 EIF5A2 ELAPOR2 ELL2 EMC4 EP300 EPHA2 EPN2 ERAP2 EREG ERRFI1 ETV3 EXD2 EXOSC9 F3 FABP2 FAM161A FAM174A FAM3C FAM8A1 FASTKD4 FAT1 FBL FBXO30 FBXO38 FBXO7 FDXR FHIP1A FHIT FKBP4 FLAD1 FNBP4 FOXN2 FUS FZD4 GALNT12 GBE1 GCC2 GCLC GEMIN8 GLS GMEB1 GMFB GNG12 GNL3L GNPDA2 GNPNAT1 GOLGA8T GOLM2 GOPC GORAB GPATCH1 GPBP1 GPR19 GPR3 GPX4 GRK3 GSDMC GSTK1 GTF2F2 GTF3C6 GTSF1 GULP1 H1-0 H2AZ2 H3-3A H3C6 H4C14 H4C5 H4C8 HADH HAUS6 HDAC11 HERPUD1 HILPDA HJURP HMGA1 HMGA2 HMGB2 HMGCR HMGN1 HNRNPA3 HNRNPD HOXB6 HPCAL1 HPS1 HS6ST2 HSPA13 HSPA1B HSPA5 HSPB1 HSPH1 HTR7 HYI IARS1 ICE1 ID2 IER3 IER5L IFT22 IGF2BP3 IGF2R IL1A IL1B IL1RAPL1 IL6ST IMPDH1 ING3 INPP4B INPP5F INSIG2 IRF2BPL IRF6 IRS1 ISOC1 ITFG2 ITGA1 ITGA2 ITGA6 ITGB1 ITGB4 ITPKA ITPRID2 ITPRIP IVNS1ABP IWS1 JAG1 JAK2 JOSD1 KANSL1L KAT5 KBTBD6 KCNN4 KDM1A KDM6A KDSR KHDC4 KIF11 KIF18B KIF20B KLF10 KLF2 KLF6 KLF7 KLHDC4 KLHL20 KLHL27 KLHL29 KLHL32 KLK6 KMT5A KRABD4 KRT19 LAMB3 LAMP1 LARP4B LDLR LIF LMNB1 LNPEP LOXL4 LPGAT1 LRP1B LRRC9 LSG1 LSM14A LSR LTBP3 LURAP1L LYPLAL1 LZTS2 MACROH2A2 MAGEF1 MAGI1 MALL MALT1 MAP3K14 MAP4 MAPK1 MAPK3 MAT2A MBIP MBOAT2 MCM3 MCPH1 MCUR1 MDM4 MED21 MEIS2 MET METTL9 MGAT4A MIA2 MICU1 MID1IP1 MIDEAS MINDY3 MIS18BP1 MKX MMADHC MMS22L MOGS MORN3 MOSMO MPL MPP3 MRFAP1L1 MRGBP MRPL3 MRPL45 MRPL48 MRPS15 MRS2 MSANTD4 MSL2 MSRA MT1E MTARC2 MTF2 MTFR1 MTHFD1L MTMR1 MTMR2 MTPN MTRF1 MYADML2 MYC MYCBP2 MYH9 MYL12B MYL9 MYOF N4BP2 NAA25 NAA35 NAB1 NAF1 NAP1L4 NAPEPLD NAXD NCOA3 NDST3 NDUFAF4 NECTIN3 NEK7 NELFCD NFAT5 NFKB2 NFKBIA NFX1 NIPSNAP3A NME9 NOL11 NONO NOP58 NPC1 NR1D1 NR4A2 NRDC NSD2 NT5C1B-RDH14 NTPCR NUBP1 NUP155 NVL OGDH OLA1 OR11H1 OR6V1 OSBP2 OSBPL8 OSGEPL1 OSM OXSR1 PABPC1 PALD1 PAM PANX1 PAQR3 PARP4 PATL1 PAX8 PCBD1 PCMTD1 PCNP PCNX4 PDCL3 PDE12 PDIA4 PDP1 PDS5B PDSS1 PDXK PERP PGBD2 PGP PHC2 PHF10 PHF21A PHF3 PHLDA1 PHLDA3 PI4KB PIGH PIGT PIK3CA PIK3IP1 PIK3R4 PIP4P1 PJA2 PKM PLAU PLCXD2 PLD1 PLEK2 PLIN3 PLS3 PM20D2 PNRC1 PNRC2 PODXL POGZ POLD2 PON2 PPFIBP1 PPID PPIL4 PPM1D PPM1G PPP1R15B PPP1R1C PPP1R9B PPP4R3A PPP6C PRAG1 PRDM10 PRDM5 PRNP PRXL2C PSEN2 PSIP1 PSMA5 PSMB4 PSMC6 PSMD14 PSMD7 PTGES3 PTGR2 PTPN12 PWP1 PWWP3A PYGB R3HDM2 RAD23B RAI1 RAP2A RAP2B RAP2C RBBP5 RBBP8 RBCK1 RBM12B RBM39 RBMX2 RBP1 RBX1 RCC1 RESF1 RFT1 RFX3 RIC8B RNF11 RNF149 RPF1 RPL13 RPL22L1 RPL23 RPL37 RPL41 RPS11 RPS20 RPS24 RPS6 RPSA RRP1 RRS1 RTRAF RUFY1 S100A10 S100A2 S100A4 SAMD5 SAP18 SARS1 SAV1 SBF2 SCAF11 SCRN1 SDCBP SEC24D SEC61G SECISBP2 SEM1 SENP5 SERF1A SERPINB5 SERPINH1 SERTAD1 SETX SFN SFR1 SFSWAP SGO1 SH3RF1 SH3TC2 SIAH2 SKIC8 SLAIN2 SLC10A3 SLC16A5 SLC20A1 SLC25A13 SLC25A28 SLC25A36 SLC35B3 SLC35D2 SLC36A4 SLCO1C1 SLCO4A1 SMAP1 SMARCAD1 SMARCC1 SMC3 SMC5 SMG1 SMIM14 SMIM3 SMPD1 SMUG1 SMURF2 SNAPC1 SNRPC SNUPN SNX24 SNX3 SOCS6 SOD1 SP1 SP3 SPAG9 SPATS2 SPATS2L SPCS3 SPDL1 SPR SPRED1 SPRED2 SPTLC1 SPTSSA SRC SREBF1 SRSF10 SRSF8 STAG1 STAM2 STAT1 STIL STK11IP STK39 STK40 STMP1 STPG2 STT3B STX6 SULT1C4 SUPV3L1 SYT1 SYVN1 TAB2 TAF1 TAF13 TANK TAS2R39 TAX1BP1 TBC1D23 TBC1D4 TBPL2 TCEA1 TEF TES TFCP2 TGFBR2 TGIF2 TGOLN2 THADA THEM4 TIMM17A TM9SF3 TMA16 TMC5 TMEM106B TMEM14C TMPO TMX1 TNFAIP2 TNFAIP3 TNKS2 TNPO1 TOB1 TOB2 TOMM7 TPRG1 TPRKB TPX2 TRA2A TRAM1 TRAPPC6B TRIB1 TRIB2 TRIM27 TRIM69 TRIR TRMO TRMT10C TRMT11 TRPM7 TSC22D2 TSEN15 TTC14 TTC17 TTC32 TTI2 TUBA1B TUBB TULP4 TWF1 TXN TXNDC12 TYMS UBALD2 UBB UBC UBE2N UBE2S UBE2T UFM1 UGCG UGP2 UPF3A UPP1 USP1 USP11 USP3 USP4 USP48 USP53 UTRN VAMP4 VASP VCX2 VDAC2 VMA21 VPS4B VRK2 VSNL1 VWA8 WDR1 WDR19 WDR44 WDR75 WNT16 XPO6 XPOT XRCC5 XYLT2 YAE1 YBX1 YBX3 YEATS4 YPEL5 YWHAZ ZBTB44 ZBTB5 ZC2HC1A ZC3H14 ZDHHC5 ZFAND3 ZFP36 ZFP36L1 ZMYM5 ZMYND11 ZMYND8 ZNF133 ZNF148 ZNF195 ZNF219 ZNF318 ZNF397 ZNF438 ZNF518A ZNF621 ZNF684 ZNF706 ZNF770 ZNF786 ZNF787 ZRANB1 ZRANB2 ZWINT
